Paper: PMC1800866
Gene lists read by software from the paper's tables and supplementary files (Rummagene). Names were converted to human gene symbols, whatever the organism studied; row order is not kept.

Column: 1471-2105-8-39.nxml--Type
Caption: by the type of residues coordinating the same ion and their sequence separation. Table **3**  Zinc binding site patternsSLSSLLSSLLLSSLLSSSL
Genes (5): LIAS SETD2 ALDH3A2 SLC35B2 LSS
